Paper: PMC11552413
Gene lists read by software from the paper's tables and supplementary files (Rummagene). Names were converted to human gene symbols, whatever the organism studied; row order is not kept.

Column: ijn-19-11415.nxml-Table_2-Run
Genes (10): F7, F2, F5, F8, F11, F3, F10, F9, ATP5PF, F12
